Paper: PMC5063584
Source: Rummagene, which extracts columns of genes from supplementary tables. Genes are given as human symbols even where the study used another organism, and not in the table's order.

Column: main.nxml--Gene_Symbol
Caption: showed a much stronger downregulation when analyzed by qRT-PCR (using the primers listed in **Table 1**)  List of PrimersFEZF2POU3F2LHX2ASCL1NR2F1RFX4IGFBP5CCL2LGR5FBLN5TLR4GAPDH
Genes (12): TLR4, LHX2, POU3F2, CCL2, IGFBP5, GAPDH, RFX4, FBLN5, ASCL1, LGR5, FEZF2, NR2F1
